Paper: PMC11420289
Gene lists read by software from the paper's tables and supplementary files (Rummagene). Names were converted to human gene symbols, whatever the organism studied; row order is not kept.

Column: CTM2-14-e70027-s001.docx-5-IBR1-mouse
Genes (5): CCL2, GAPDH, IL1B, IL6, TNF
